Source: Rummagene, which extracts columns of genes from supplementary tables. Genes are given as human symbols even where the study used another organism, and not in the table's order.

Genes (152): ABCC4, ADAMTSL2, AGA, AGRN, AMOTL1, ANKRD42, ANKRD49, AP2A2, ARHGAP42, ATAD3A, ATAD3B, ATP9B, AURKAIP1, BIRC2, BIVM, BIVM-ERCC5, CCDC110, CCDC82, CCNL2, CD226, CDK11A, CDK11B, CDKN2AIP, CDKN2B, CEP44, CHID1, CHLSN, CNTN5, CNTN6, COX19, CRBN, CTDP1, CTSC, CTSD, CWF19L2, CYB5A, CYP4V2, DCT, DCTD, DCUN1D2, DCUN1D5, DNAJC3, DUSP8, DVL1, DYNC2H1, DZIP1, FAM149A, FAM20C, FARP1, FAT1, FAT3, FBXO8, FGF14, FUT4, FZD4, GAS6, GPC5, GPC6, GPM6A, GPR180, GRTP1, HRAS, IFITM10, IFITM3, IGLL5, INTS1, IRF2, ITPR1, KLKB1, LRP2BP, LRRC56, MAML2, MBP, ME3, MICALL2, MMP1, MMP13, MMP7, MOB2, MRPL20, MRPL23, MTMR2, MUC6, MXRA8, NAALAD2, NEIL3, NEK1, NFATC1, NLRP6, NOC2L, PANK4, PANX1, PARD6G, PCCA, PDGFD, PDLIM3, PEX10, PHRF1, PICALM, PLCH2, PNPLA2, POLR2L, PRCP, PRKAR1B, PRKCZ, PRSS23, PSMD13, PTGR3, PUSL1, RAP2A, RBFA, RER1, RIC8A, RTTN, RWDD4, SIGIRR, SLC25A22, SLC36A4, SNX25, SOCS6, SORBS2, SOX1, SSU72, TALDO1, TEX30, TGDS, TIMM21, TM9SF2, TMEM123, TMEM126B, TMEM135, TMEM80, TMTC4, TNFRSF18, TNNI2, TNNT3, TPP2, TRAPPC11, TRNT1, TRPC6, TSHZ1, TSPAN4, TXNL4A, UBAC2, UBE2J2, UPF3A, WDR17, YAP1, ZFAND2A, ZNF236, ZNF407, ZNF717
Column: pone.0248886.s013.xlsx-Sheet1-Gene_ID
Caption: **S9 Table**  List of significant positive correlations between tumor/normal log2 ratios of recurrent CNA and local gene expression.FDR is reported in case a CNA affected the locus of more than 1 gene.(XLSX)  Click here for additional data file

Genes (50): ARID1A, B2M, BIRC3, CARD11, CCND3, CD58, CD70, CDKN2A, CREBBP, CXCR4, DPEP2, EEF1A1, EP300, EZH2, FBXO11, FBXW7, FUBP1, GNA13, GNAI2, HLA-A, HLA-B, HLA-DMB, ID2, ID3, INPP5D, KMT2D, MAGI3, MATN3, NFATC4, NFKBIA, NFKBIE, NOTCH1, NOTCH2, POT1, RFX7, SETD5, SGK1, SOCS1, SPEN, STAT6, TET2, TMSB4X, TNFAIP3, TNFRSF14, TP53, TRAF6, VMA21, WDR93, ZFP64, ZNF292
Column: pone.0248886.s007.xlsx-Sheet1-GENE_ID
Caption: S1–**S3**  Significantly mutated genes detected by OncodriveFML.(XLSX)  Click here for additional data file

Genes (52): ARID1A, B2M, BIRC3, BORCS8-MEF2B, CARD11, CCND3, CD58, CD70, CDKN2A, CREBBP, CXCR4, DPEP2, EEF1A1, EP300, EZH2, FBXO11, FBXW7, FUBP1, GNA13, GNAI2, HLA-A, HLA-B, HLA-DMB, ID2, ID3, INPP5D, KMT2D, MAGI3, MATN3, MEF2B, NFATC4, NFKBIA, NFKBIE, NOTCH1, NOTCH2, POT1, RFX7, SETD5, SGK1, SOCS1, SPEN, STAT6, TET2, TMSB4X, TNFAIP3, TNFRSF14, TP53, TRAF6, VMA21, WDR93, ZFP64, ZNF292
Column: pone.0248886.s007.xlsx-Sheet1-SYMBOL
Caption: S1–**S3**  Significantly mutated genes detected by OncodriveFML.(XLSX)  Click here for additional data file

Genes (46): ARID1A, BCL6, BTK, CCND3, CD58, CD70, CD79A, CDC50A, CDKN2A, CREBBP, CXCR4, CXCR5, DDX3X, EBF1, EEF1A1, EZH2, FAS, FBXO11, FOXO1, GNA13, GNAI2, HLA-A, HLA-B, HLA-DMB, ID3, IRF1, MEF2B, MYD88, NFKBIA, NFKBIE, P2RY8, PABPC3, PHF6, PIM2, POU2AF1, POU2F2, RHOA, RPS6KA6, S1PR2, SELPLG, STAT6, SYNCRIP, TBL1XR1, TNFRSF14, TP53, ZC3H12A
Column: pone.0248886.s006.xlsx-Sheet1-gene
Caption: Significantly mutated genes detected by MutSigCV.(XLSX)  Click here for additional data file

Genes (13): ADAM8, CDKN2B, CHRNA4, DLEU7, F7, GALR1, GARIN6, GPER1, ITPR1, MYMK, PPDPFL, TRIM13, ZNF717
Column: pone.0248886.s012.xlsx-Sheet1-Unnamed_5
Caption: **S8 Table**  List of significant and recurrent focal CNA regions (FDR <10%).(XLSX)  Click here for additional data file

Genes (9): CDK11B, CYP2E1, EEF1A2, F10, FAM163B, IGLL5, MBP, PDGFA, SETMAR
Column: pone.0248886.s012.xlsx-Sheet1-Unnamed_6
Caption: **S8 Table**  List of significant and recurrent focal CNA regions (FDR <10%).(XLSX)  Click here for additional data file

Genes (8): AGA, BHLHE40, DVL1, ECHS1, GAS6, NFATC1, NPBWR2, PRKAR1B
Column: pone.0248886.s012.xlsx-Sheet1-Unnamed_7
Caption: **S8 Table**  List of significant and recurrent focal CNA regions (FDR <10%).(XLSX)  Click here for additional data file

Genes (10): AP2A2, EDEM1, GABRD, INPP5A, KCNQ2, KCNRG, LAMP1, MAFK, SLC25A4, ZNF236
Column: pone.0248886.s012.xlsx-Sheet1-Unnamed_8
Caption: **S8 Table**  List of significant and recurrent focal CNA regions (FDR <10%).(XLSX)  Click here for additional data file

Genes (10): CASP3, CD151, CHL1, CTDP1, DCT, GNB1, GRK1, MAD1L1, MYT1, UTF1
Column: pone.0248886.s012.xlsx-Sheet1-Unnamed_9
Caption: **S8 Table**  List of significant and recurrent focal CNA regions (FDR <10%).(XLSX)  Click here for additional data file

Genes (10): ADAP1, CLCN3, CNTN6, CTSD, DPYSL4, GPR183, OPRL1, PEX10, SOCS6, SOX1
Column: pone.0248886.s012.xlsx-Sheet1-Unnamed_10
Caption: **S8 Table**  List of significant and recurrent focal CNA regions (FDR <10%).(XLSX)  Click here for additional data file

Genes (11): BIRC2, DCTD, DRD4, ERCC5, PRKCZ, PTK6, SUN1, TFDP1, TRNT1, TUBGCP2, ZNF516
Column: pone.0248886.s012.xlsx-Sheet1-Unnamed_11
Caption: **S8 Table**  List of significant and recurrent focal CNA regions (FDR <10%).(XLSX)  Click here for additional data file

Genes (11): BIRC3, CRBN, CUL4A, DUSP8, DUX4, F11, FGF14, INTS1, SCNN1D, SRMS, TSHZ1
Column: pone.0248886.s012.xlsx-Sheet1-Unnamed_12
Caption: **S8 Table**  List of significant and recurrent focal CNA regions (FDR <10%).(XLSX)  Click here for additional data file

Genes (10): ACSL1, ARL8B, CD226, CTSC, GET4, GPC5, HRAS, PROZ, SKI, TCEA2
Column: pone.0248886.s012.xlsx-Sheet1-Unnamed_13
Caption: **S8 Table**  List of significant and recurrent focal CNA regions (FDR <10%).(XLSX)  Click here for additional data file

Genes (11): CDC16, CYP2W1, DLG2, FAT1, GPR18, IRF7, LRRN1, TNFRSF4, TPD52L2, TXNL4A, VENTX
Column: pone.0248886.s012.xlsx-Sheet1-Unnamed_14
Caption: **S8 Table**  List of significant and recurrent focal CNA regions (FDR <10%).(XLSX)  Click here for additional data file

Genes (11): ADNP2, CALY, CNTN4, DNAAF5, FRG1, FUT4, IPO5, LSP1, MMP23B, TNFRSF6B, TUBGCP3
Column: pone.0248886.s012.xlsx-Sheet1-Unnamed_15
Caption: **S8 Table**  List of significant and recurrent focal CNA regions (FDR <10%).(XLSX)  Click here for additional data file

Genes (11): ARFRP1, CFAP46, FAM20C, GPM6A, GRM5, MMP23B, MUC2, PCCA, RASA3, RTTN, SUMF1
Column: pone.0248886.s012.xlsx-Sheet1-Unnamed_16
Caption: **S8 Table**  List of significant and recurrent focal CNA regions (FDR <10%).(XLSX)  Click here for additional data file

Genes (10): ATP11A, DNAJC3, HMGB2, KCNG2, LRRC27, MICALL2, MMP1, MUC6, RGS19, TNFRSF14
Column: pone.0248886.s012.xlsx-Sheet1-Unnamed_17
Caption: **S8 Table**  List of significant and recurrent focal CNA regions (FDR <10%).(XLSX)  Click here for additional data file

Genes (10): ADGRA1, HPGD, MCF2L, MMP3, POLR2L, PRPF6, PSMG3, RAP2A, SALL3, TNFRSF18
Column: pone.0248886.s012.xlsx-Sheet1-Unnamed_18
Caption: **S8 Table**  List of significant and recurrent focal CNA regions (FDR <10%).(XLSX)  Click here for additional data file

Genes (9): CHLSN, GMEB2, ISG15, MMP7, NKX6-2, PSMD13, SLC10A2, SLC9D1, TIMM21
Column: pone.0248886.s012.xlsx-Sheet1-Unnamed_19
Caption: **S8 Table**  List of significant and recurrent focal CNA regions (FDR <10%).(XLSX)  Click here for additional data file

Genes (10): DCUN1D2, ING2, KNDC1, MMP8, PLCH2, RNH1, SLC15A1, STMN3, ZFAND2A, ZNF407
Column: pone.0248886.s012.xlsx-Sheet1-Unnamed_20
Caption: **S8 Table**  List of significant and recurrent focal CNA regions (FDR <10%).(XLSX)  Click here for additional data file

Genes (10): CNDP2, COX19, IRF2, MMP10, MRPL23, MTG1, PCID2, RTEL1, SLC35E2B, TPP2
Column: pone.0248886.s012.xlsx-Sheet1-Unnamed_21
Caption: **S8 Table**  List of significant and recurrent focal CNA regions (FDR <10%).(XLSX)  Click here for additional data file

Genes (9): KLKB1, MMP12, RBFA, RER1, RPLP2, SOX18, SYCE1, UPF3A, ZIC2
Column: pone.0248886.s012.xlsx-Sheet1-Unnamed_22
Caption: **S8 Table**  List of significant and recurrent focal CNA regions (FDR <10%).(XLSX)  Click here for additional data file

Genes (10): GPR146, GRTP1, LIME1, MMP13, MTNR1A, NOC2L, PRAP1, SCT, SLC66A2, STK24
Column: pone.0248886.s012.xlsx-Sheet1-Unnamed_23
Caption: **S8 Table**  List of significant and recurrent focal CNA regions (FDR <10%).(XLSX)  Click here for additional data file

Genes (10): ADPRHL1, CLDN10, MRE11, NEK1, NETO1, OR4F3, TALDO1, TMEM184A, UCKL1, ZNF511
Column: pone.0248886.s012.xlsx-Sheet1-Unnamed_24
Caption: **S8 Table**  List of significant and recurrent focal CNA regions (FDR <10%).(XLSX)  Click here for additional data file

Genes (8): ITGBL1, MTNR1B, PARD6G, PCMTD2, SSU72, TEX29, TLR3, TSPAN4
Column: pone.0248886.s012.xlsx-Sheet1-Unnamed_25
Caption: **S8 Table**  List of significant and recurrent focal CNA regions (FDR <10%).(XLSX)  Click here for additional data file

Genes (10): CNDP1, PGR, PWWP2B, SDF4, SLC2A4RG, SPACA7, TM9SF2, TNNI2, UNCX, VEGFC
Column: pone.0248886.s012.xlsx-Sheet1-Unnamed_26
Caption: **S8 Table**  List of significant and recurrent focal CNA regions (FDR <10%).(XLSX)  Click here for additional data file

Genes (10): CHAMP1, DIPK1C, ELFN1, GLRA3, GPC6, MXRA8, PAOX, PRCP, TNNT3, ZNF512B
Column: pone.0248886.s012.xlsx-Sheet1-Unnamed_27
Caption: **S8 Table**  List of significant and recurrent focal CNA regions (FDR <10%).(XLSX)  Click here for additional data file

Genes (9): CBLN2, FNDC11, FUOM, INTS11, MBNL2, RASSF7, SORBS2, TMEM255B, TRPC6
Column: pone.0248886.s012.xlsx-Sheet1-Unnamed_28
Caption: **S8 Table**  List of significant and recurrent focal CNA regions (FDR <10%).(XLSX)  Click here for additional data file

Genes (8): C1orf159, FARP1, FBXO15, IFITM1, JAKMIP3, PPDPF, SAP30, TYR
Column: pone.0248886.s012.xlsx-Sheet1-Unnamed_29
Caption: **S8 Table**  List of significant and recurrent focal CNA regions (FDR <10%).(XLSX)  Click here for additional data file

Genes (8): ABCC4, AURKAIP1, BRSK2, DNAJC5, DOK6, HAND2, PICALM, STK32C
Column: pone.0248886.s012.xlsx-Sheet1-Unnamed_30
Caption: **S8 Table**  List of significant and recurrent focal CNA regions (FDR <10%).(XLSX)  Click here for additional data file

Genes (7): FZD4, IFITM3, MFAP3L, MRPL20, PTGR3, SOX21, ZGPAT
Column: pone.0248886.s012.xlsx-Sheet1-Unnamed_31
Caption: **S8 Table**  List of significant and recurrent focal CNA regions (FDR <10%).(XLSX)  Click here for additional data file

Genes (6): ADAM29, ATAD3A, DEAF1, DZIP1, HELZ2, SMIM21
Column: pone.0248886.s012.xlsx-Sheet1-Unnamed_32
Caption: **S8 Table**  List of significant and recurrent focal CNA regions (FDR <10%).(XLSX)  Click here for additional data file

Genes (7): DOCK9, FRG2B, IFITM2, JRKL, PANK4, SCRG1, ZBTB46
Column: pone.0248886.s012.xlsx-Sheet1-Unnamed_33
Caption: **S8 Table**  List of significant and recurrent focal CNA regions (FDR <10%).(XLSX)  Click here for additional data file

Genes (7): DUX4, EED, HES4, PKP3, SAMD10, SPRN, TGDS
Column: pone.0248886.s012.xlsx-Sheet1-Unnamed_34
Caption: **S8 Table**  List of significant and recurrent focal CNA regions (FDR <10%).(XLSX)  Click here for additional data file

Genes (7): ABHD16B, ATP9B, FAM149A, MTMR2, PRDM16, SIRT3, SLITRK5
Column: pone.0248886.s012.xlsx-Sheet1-Unnamed_35
Caption: **S8 Table**  List of significant and recurrent focal CNA regions (FDR <10%).(XLSX)  Click here for additional data file

Genes (5): BET1L, FBXO8, MMP20, OXGR1, VWA1
Column: pone.0248886.s012.xlsx-Sheet1-Unnamed_36
Caption: **S8 Table**  List of significant and recurrent focal CNA regions (FDR <10%).(XLSX)  Click here for additional data file

Genes (5): BIVM, CEND1, LKAAEAR1, MED17, NADK
Column: pone.0248886.s012.xlsx-Sheet1-Unnamed_37
Caption: **S8 Table**  List of significant and recurrent focal CNA regions (FDR <10%).(XLSX)  Click here for additional data file

Genes (7): C20orf204, CDHR5, CEP57, HSBP1L1, MMEL1, PDLIM3, UGGT2
Column: pone.0248886.s012.xlsx-Sheet1-Unnamed_38
Caption: **S8 Table**  List of significant and recurrent focal CNA regions (FDR <10%).(XLSX)  Click here for additional data file

Genes (5): AADAT, C18orf63, NAALAD2, POGLUT2, TOLLIP
Column: pone.0248886.s012.xlsx-Sheet1-Unnamed_39
Caption: **S8 Table**  List of significant and recurrent focal CNA regions (FDR <10%).(XLSX)  Click here for additional data file

Genes (5): GALNT7, MORN1, PIDD1, TMTC4, YAP1
Column: pone.0248886.s012.xlsx-Sheet1-Unnamed_40
Caption: **S8 Table**  List of significant and recurrent focal CNA regions (FDR <10%).(XLSX)  Click here for additional data file

Genes (5): CLDN22, CPTP, ME3, PNPLA2, ZIC5
Column: pone.0248886.s012.xlsx-Sheet1-Unnamed_41
Caption: **S8 Table**  List of significant and recurrent focal CNA regions (FDR <10%).(XLSX)  Click here for additional data file

Genes (5): GGACT, GPR83, HPF1, OR4F16, PHRF1
Column: pone.0248886.s012.xlsx-Sheet1-Unnamed_42
Caption: **S8 Table**  List of significant and recurrent focal CNA regions (FDR <10%).(XLSX)  Click here for additional data file

Genes (5): CCNL2, NEIL3, SIGIRR, SRSF8, TEX30
Column: pone.0248886.s012.xlsx-Sheet1-Unnamed_43
Caption: **S8 Table**  List of significant and recurrent focal CNA regions (FDR <10%).(XLSX)  Click here for additional data file

Genes (5): ATAD3B, CDKN2AIP, ENDOD1, EPS8L2, RNF113B
Column: pone.0248886.s012.xlsx-Sheet1-Unnamed_45
Caption: **S8 Table**  List of significant and recurrent focal CNA regions (FDR <10%).(XLSX)  Click here for additional data file

Genes (5): GPR180, LRP2BP, PANX1, PERM1, SLC25A22
Column: pone.0248886.s012.xlsx-Sheet1-Unnamed_47
Caption: **S8 Table**  List of significant and recurrent focal CNA regions (FDR <10%).(XLSX)  Click here for additional data file

Genes (5): CFAP74, CLYBL, PGGHG, STOX2, TENM4
Column: pone.0248886.s012.xlsx-Sheet1-Unnamed_48
Caption: **S8 Table**  List of significant and recurrent focal CNA regions (FDR <10%).(XLSX)  Click here for additional data file

Genes (5): ACAP3, MOB2, NALCN, RAB30, SPCS3
Column: pone.0248886.s012.xlsx-Sheet1-Unnamed_50
Caption: **S8 Table**  List of significant and recurrent focal CNA regions (FDR <10%).(XLSX)  Click here for additional data file

Genes (5): BKGD, HS6ST3, SYT8, TRAPPC11, UBE2J2
Column: pone.0248886.s012.xlsx-Sheet1-Unnamed_51
Caption: **S8 Table**  List of significant and recurrent focal CNA regions (FDR <10%).(XLSX)  Click here for additional data file

Genes (52): ABCG1, ACTB, AICDA, AMPD3, ARID5B, BACH2, BCL2, BCL2L11, BCL6, BCL7A, BIRC3, CIITA, CROCC, CXCR4, DNMT1, DTX1, ETS1, EZR, FAM81A, FCRL3, GRK5, H2AC6, IRF1, IRF8, LPP, LRRN3, MEF2C, MYBL1, MYC, MYO1C, MYO1E, NCOA3, NFKBIZ, OSBPL10, PDGFA, PIM1, PTMA, RHOH, RUBCNL, S1PR2, SERPINA9, SGK1, SH2B1, SOCS1, ST6GAL1, STAT1, TCL1A, TEDC1, TMSB4X, WDR74, XBP1, ZFP36L1
Column: pone.0248886.s011.xlsx-Sheet1-ID
Caption: **S7 Table**  List of regulatory mutations significantly enriched in noncoding mutations (FDR <0.1).The last two columns indicate if the region maps to known target gene of aSHM, or if the mutational signature in that loci is consistent with aSHM.(XLSX)  Click here for additional data file

Genes (109): ACTB, ANGPT1, ARID1A, ATM, ATP6AP2, ATP6V1B2, B2M, BAX, BCL10, BCL2, BCL6, BIRC3, BORCS8-MEF2B, BTG2, BTK, CARD11, CCND3, CD58, CD70, CD79A, CD79B, CD83, CDC50A, CDKN2A, CREBBP, CXCR4, CXCR5, DDX3X, DPEP2, EBF1, EEF1A1, EP300, EZH2, FAM186A, FAS, FBXO11, FBXW7, FOXO1, FUBP1, GNA13, GNAI2, GRB2, H1-2, H1-4, H1-5, H3C13, HLA-A, HLA-B, HLA-C, HLA-DMB, ID2, ID3, IGLL5, INPP5D, IRF1, IRF4, IRF8, ITPKB, KMT2D, LAPTM5, LCOR, LTB, MAGI3, MATN3, MEF2B, MYC, MYD88, NFATC4, NFKBIA, NFKBIE, NOTCH1, NOTCH2, P2RY8, PABPC3, PAX5, PHF6, PIM1, PIM2, POT1, POU2AF1, PTEN, RFX7, RHOA, RPS6KA6, RRAGC, S1PR2, SELPLG, SETD2, SETD5, SGK1, SOCS1, SPEN, STAT3, STAT6, SYNCRIP, TBL1XR1, TET2, TMSB4X, TNFAIP3, TNFRSF14, TP53, TRAF6, VMA21, WDR93, ZC3H12A, ZFP36L1, ZFP64, ZNF292, ZNF608
Column: pone.0248886.s008.xlsx-Sheet1-Symbol
Caption: **S4 Table**  List of all significantly mutated driver genes.(XLSX)  Click here for additional data file

Genes (84): ACTB, ANGPT1, ARID1A, ATM, ATP6AP2, ATP6V1B2, B2M, BAX, BCL10, BCL2, BCL6, BORCS8-MEF2B, BTG2, CARD11, CCND3, CD58, CD70, CD79A, CD79B, CD83, CDC50A, CREBBP, CXCR5, DDX3X, EBF1, EEF1A1, EZH2, FAM186A, FAS, FBXO11, FOXO1, GNA13, GNAI2, GRB2, H1-2, H1-4, H1-5, H3C13, HLA-A, HLA-B, HLA-C, HLA-DMB, ID3, IGLL5, IRF4, IRF8, ITPKB, KMT2D, LAPTM5, LCOR, LTB, MEF2B, MYC, MYD88, NFKBIA, NFKBIE, NOTCH2, P2RY8, PABPC3, PAX5, PHF6, PIM1, POT1, PTEN, RFX7, RHOA, RRAGC, SETD2, SGK1, SOCS1, SPEN, STAT3, STAT6, SYNCRIP, TBL1XR1, TMSB4X, TNFAIP3, TNFRSF14, TP53, VMA21, ZC3H12A, ZFP36L1, ZNF292, ZNF608
Column: pone.0248886.s005.xlsx-Sheet1-gene_name
Caption: **S1**  Significantly mutated genes detected by dNdScv.(XLSX)  Click here for additional data file

Genes (31): ACAN, ACTB, ADGRB2, ANK2, ANK3, B2M, CACHD1, CACNG2, CD19, CD81, CFD, COL5A1, COL7A1, DLG3, DLL4, DRD3, DSC3, EPC1, FLII, FUBP3, GGA1, GGA3, HLA-G, IGF2, IL10, IL13, MAD1L1, NTS, PKD1, PRKCB, PTCH1
Column: pone.0248886.s009.xlsx-Sheet1-Unnamed_2
Caption: Fig 3 and **S5 Table**  Significant subnetworks revealed by Hierarchical HotNet.(XLSX)  Click here for additional data file

Genes (31): ACTG1, ADGRL2, ANK1, BBC3, CD1D, CD22, CNTNAP2, CTRC, EZH2, FLNA, FN1, GLI1, GRIA2, GRIN1, IGF2R, IGFBP2, IL10RA, IL13RA2, JAG2, KCNB1, KIR2DL4, LRP1, MNT, MYD88, NTSR1, PDZD2, PKD2, PTGFRN, RASGRP3, SMO, SORT1
Column: pone.0248886.s009.xlsx-Sheet1-Unnamed_3
Caption: Fig 3 and **S5 Table**  Significant subnetworks revealed by Hierarchical HotNet.(XLSX)  Click here for additional data file

Genes (22): ADD2, ANKS1B, BCL2, CNTNAP4, CR1, GRIK3, GRIN2A, GTF3C1, IGFBP6, ITGA5, ITGB7, KCNC1, KLK2, M6PR, MAML2, MAML3, P4HTM, PKP4, SHANK1, TAP2, THBS1, TLR3
Column: pone.0248886.s009.xlsx-Sheet1-Unnamed_4
Caption: Fig 3 and **S5 Table**  Significant subnetworks revealed by Hierarchical HotNet.(XLSX)  Click here for additional data file

Genes (14): ADORA1, BOK, CR2, FBXO21, GRIK5, GRIN2B, HAPLN1, KCNC2, NOTCH1, PLIN3, PRSS1, RAI1, SHARPIN, WSB2
Column: pone.0248886.s009.xlsx-Sheet1-Unnamed_5
Caption: Fig 3 and **S5 Table**  Significant subnetworks revealed by Hierarchical HotNet.(XLSX)  Click here for additional data file

Genes (9): AKAP3, CABP1, GRIN3A, HECTD1, KCNF1, L1CAM, NOTCH2, SERPINA3, XBP1
Column: pone.0248886.s009.xlsx-Sheet1-Unnamed_6
Caption: Fig 3 and **S5 Table**  Significant subnetworks revealed by Hierarchical HotNet.(XLSX)  Click here for additional data file

Genes (6): AKAP4, EPB41L1, IGSF1, KCNG2, LPA, SERPINB6
Column: pone.0248886.s009.xlsx-Sheet1-Unnamed_7
Caption: Fig 3 and **S5 Table**  Significant subnetworks revealed by Hierarchical HotNet.(XLSX)  Click here for additional data file

Genes (6): ALX1, FKBP8, KCNH1, LRP2, MACF1, SERPINF2
Column: pone.0248886.s009.xlsx-Sheet1-Unnamed_8
Caption: Fig 3 and **S5 Table**  Significant subnetworks revealed by Hierarchical HotNet.(XLSX)  Click here for additional data file

Genes (5): ANKZF1, HUWE1, KCNS3, MAST3, NCAN
Column: pone.0248886.s009.xlsx-Sheet1-Unnamed_9
Caption: Fig 3 and **S5 Table**  Significant subnetworks revealed by Hierarchical HotNet.(XLSX)  Click here for additional data file

Genes (5): ARHGEF1, ITM2B, KCNV2, MYO16, NOS1AP
Column: pone.0248886.s009.xlsx-Sheet1-Unnamed_10
Caption: Fig 3 and **S5 Table**  Significant subnetworks revealed by Hierarchical HotNet.(XLSX)  Click here for additional data file

Genes (5): ARHGEF11, ITPR1, NLGN1, PTPRE, PTPRZ1
Column: pone.0248886.s009.xlsx-Sheet1-Unnamed_11
Caption: Fig 3 and **S5 Table**  Significant subnetworks revealed by Hierarchical HotNet.(XLSX)  Click here for additional data file

Genes (5): ARHGEF12, ITPR3, NLGN2, PTPRN, SCN3A
Column: pone.0248886.s009.xlsx-Sheet1-Unnamed_12
Caption: Fig 3 and **S5 Table**  Significant subnetworks revealed by Hierarchical HotNet.(XLSX)  Click here for additional data file

Genes (5): ATF6B, MCL1, NLGN3, PTPRN2, SELP
Column: pone.0248886.s009.xlsx-Sheet1-Unnamed_13
Caption: Fig 3 and **S5 Table**  Significant subnetworks revealed by Hierarchical HotNet.(XLSX)  Click here for additional data file

Genes (5): AFDN, ATG9A, NRXN1, SCN2A, SLC4A3
Column: pone.0248886.s009.xlsx-Sheet1-Unnamed_14
Caption: Fig 3 and **S5 Table**  Significant subnetworks revealed by Hierarchical HotNet.(XLSX)  Click here for additional data file

Genes (5): ATM, NRXN2, PPP3CA, SNX17, SPTBN4
Column: pone.0248886.s009.xlsx-Sheet1-Unnamed_15
Caption: Fig 3 and **S5 Table**  Significant subnetworks revealed by Hierarchical HotNet.(XLSX)  Click here for additional data file

Genes (64): ACTB, ARID1A, ATP6V1B2, B2M, BCL2, BCL6, BTG2, BTK, CARD11, CCND3, CD58, CD70, CD79B, CD83, CDC50A, CREBBP, CXCR5, EBF1, EEF1A1, EP300, EZH2, FAM186A, FAS, FBXO11, FOXO1, GNA13, GNAI2, GRB2, H1-2, H1-4, H1-5, HLA-A, HLA-B, ID3, IGLL5, IRF8, ITPKB, KMT2D, LCOR, LTB, MEF2B, MYC, MYD88, NFKBIA, NOTCH2, P2RY8, PABPC3, PIM1, PIM2, RHOA, RPS6KA6, RRAGC, SGK1, SOCS1, SPEN, STAT3, STAT6, TMSB4X, TNFAIP3, TNFRSF14, TP53, ZC3H12A, ZFP36L1, ZNF608
Column: pone.0248886.s014.xlsx-Sheet1-Event_ID
Caption: **S10 Table**  Differential analysis of mutation events across the different subtypes of B-cell lymphoid neoplasms.Only events with FDR <5% are shown.(XLSX)  Click here for additional data file

Paper: PMC8096002
